Paper: PMC12695872
Gene lists read by software from the paper's tables and supplementary files (Rummagene). Names were converted to human gene symbols, whatever the organism studied; row order is not kept.

Column: 41746_2025_2087_MOESM1_ESM.pdf-2-S15
Genes (6): RPS16 RPS17 RPS18 RPS19 RPS20 RPS21
